Paper: PMC8261504 (part 48 of 183)
Source: Rummagene, which extracts columns of genes from supplementary tables. Genes are given as human symbols even where the study used another organism, and not in the table's order.

Column: ADVS-8-2101458-s013.xlsx-S_Table_8_3_GSE21032-Unnamed_90
Caption: Supporting Table 8.3  Click here for additional data file
Genes (1000): A1CF, ABAT, ABCA4, ABCC2, ABCF2, ABHD13, ABHD6, ACADSB, ACHE, ACP5, ACSBG1, ACTA2, ACTB, ACTN4, ADAMTS16, ADAT1, ADGRE1, ADH5, ADIPOQ, ADIRF, AFAP1, AGT, AHI1, AHR, AHSA1, AIMP1, AK3, AKR1C1, AKR1C2, AKR1D1, AKR7A2, AKT2, ALG14, AMOTL2, ANAPC2, ANK1, ANXA11, ANXA2, ANXA7, AP2S1, AP3D1, APAF1, APC2, APH1B, APOC2, ARFGAP1, ARG1, ARHGAP6, ARHGDIA, ARHGEF10, ARHGEF17, ARHGEF18, ARL15, ARL8B, ARMCX2, ARRB2, ASIC2, ASPRV1, ASS1, ASTN2, ATG7, ATN1, ATP11B, ATP6V1B2, ATP9A, ATPSCKMT, ATRN, ATXN1, AUH, AURKA, AXL, B4GALT1, B9D1, BAALC, BABAM2, BAD, BAG1, BAZ1A, BBOX1, BBX, BCAN, BCL2L1, BCL2L14, BCL6, BCL6B, BIK, BIRC2, BMAL2, BMERB1, BMP2, BMP7, BNIP3, BNIP3L, BPHL, BST2, BTC, BTG1, BUB1B, C1QBP, C1QTNF4, C1orf50, C2CD5, C3orf52, C9orf78, CA4, CA8, CACNA1S, CADM1, CALB1, CAPG, CAPN2, CAPNS1, CAPS, CAV1, CCDC85B, CCL17, CCM2L, CCNA2, CCNB1, CCND1, CCNE2, CCNG2, CCNL2, CCR1, CCR9, CCSER2, CCT4, CD1C, CD200, CD24, CD37, CD3D, CD3E, CD40, CD59, CD68, CD83, CDC25B, CDC42BPA, CDC42SE1, CDC42SE2, CDC45, CDC7, CDH2, CDK1, CDK14, CDK5, CDKN2A, CEACAM5, CEBPB, CEBPD, CEMIP, CENPE, CEP57, CFD, CHDH, CHN1, CIAO1, CIRBP, CKS1B, CKS2, CLDN1, CLDN2, CLDN4, CLDN5, CLEC11A, CLIC2, CLPB, CLSTN3, CMC2, CNN2, CNOT11, CNOT2, COL18A1, COL27A1, COL3A1, COL5A1, COL9A3, CORO1A, COTL1, COX17, COX6A2, COX7B, CPNE3, CPSF3, CPT1C, CRBN, CREBBP, CREBRF, CRLS1, CRYBB3, CSE1L, CSH1, CSK, CSMD1, CSN2, CSPP1, CST6, CTSH, CTSZ, CXCL10, CXCL11, CXCL13, CXCL14, CXCL6, CYP27B1, CYP2A13, CYP2C9, CYP2J2, CYP3A7, CYP4F11, CYP4F3, CYTH1, CYTIP, DAG1, DAPK1, DAZAP1, DDAH1, DDR1, DDX6, DEFB1, DEK, DENND11, DENND3, DENND5A, DFFA, DGCR6L, DGLUCY, DHCR24, DHX38, DIAPH3, DLGAP5, DNA2, DNAAF3, DNASE1L2, DNMT3L, DOCK1, DRAM1, DSCC1, DSE, DTNA, DUS1L, DUSP6, DYNC2H1, DYNLL1, DYRK2, E2F2, EAPP, ECT2, EEF1A2, EEF1B2, EEF1D, EEF1E1, EFNA3, EGLN3, EHD1, EIF1AX, EIF2B1, EIF3B, EIF3C, EIF3F, EIF3I, EIF4B, EIF4EBP2, EIF4G1, EIF4G3, ELAC2, ELAVL1, ELN, ELOVL2, ELP1, ENC1, ENKUR, ENPEP, ENPP5, EPAS1, EPB41L4B, EPHA5, EPHB2, ERG, ERICH3, ESRRB, ESYT2, ETS1, ETS2, EXOG, EXOSC4, EXPH5, F11R, F3, FABP5, FAIM, FAM107B, FAM185A, FAM234B, FAM76B, FANCG, FARSB, FAS, FBL, FBLN1, FBRSL1, FBXL20, FBXO16, FBXO5, FCER1G, FERMT1, FERMT3, FFAR3, FGF18, FGG, FIGNL1, FKBP11, FKBP5, FKBP8, FLNB, FMR1, FN1, FNTB, FOXC1, FOXF2, FOXM1, FOXO3, FOXP4, FRMD4B, FUBP1, FURIN, FUT8, FYTTD1, FZD6, FZD9, GABRA5, GALNT7, GART, GAS7, GAST, GATA2, GBF1, GCAT, GCLM, GCN1, GDF6, GEM, GFPT2, GLO1, GLRX, GLS, GLS2, GNG5, GNL3, GOLGA4, GOSR2, GPA33, GPAT4, GPC4, GPI, GPR107, GPR15, GPR18, GPR39, GPR61, GPR84, GPRC5B, GPS2, GREM2, GRHPR, GRIA3, GRIFIN, GRK4, GRK5, GRM8, GRP, GSTA2, GTF2H4, GTPBP1, GTPBP8, GTSE1, GULP1, H1-2, H2AC19, H2AZ2, H2BC11, H2BC14, H4C13, H4C14, HABP4, HARS2, HDAC2, HEBP2, HECW2, HGH1, HID1, HIP1, HK3, HLA-DOA, HLA-DQA2, HLA-DRA, HLA-DRB1, HLA-DRB5, HLA-E, HMCES, HMGB2, HMOX1, HNRNPR, HNRNPU, HOMER2, HOXD13, HPGD, HPN, HRAS, HRC, HSD17B13, HSD17B2, HSPA5, HSPA8, HSPB1, HSPH1, HTR2C, HYKK, ICAM2, IDE, IDI1, IFNA6, IFNA8, IGF2R, IGSF6, IL1B, IL4, IL6, ILF3, INO80, INPP1, INPP4B, INPP5D, INPP5J, INSIG2, INTS8, IPO5, IPO9, IRF7, IRF8, IRX2, IRX3, ISG15, IST1, ISYNA1, ITGA2, ITGB1BP1, ITGB3BP, ITGBL1, ITM2A, ITPKA, JAM2, JUNB, JUND, KCNK13, KDM5C, KDM8, KIF18B, KIF20A, KIF20B, KIF2A, KIF4A, KIT, KLF13, KLF9, KLHDC8A, KLHL38, KLK11, KPNA2, KRT13, KRT7, KRT86, KRTCAP2, LAMA4, LAMB1, LAPTM5, LDHB, LETMD1, LFNG, LGALS3BP, LGALS9, LGALSL, LGMN, LHX2, LIG1, LIMCH1, LIPE, LMNA, LPAR1, LPGAT1, LPL, LRP1, LRP6, LSM2, LURAP1L, LYPD6, MAB21L1, MACF1, MAMDC4, MAP2K3, MAP3K5, MAP3K7, MAP7D2, MAP9, MAPK1, MAPK12, MAPK13, MAPK8IP2, MAPKAPK2, MAPRE3, MAT2A, MATK, MBD2, MBD4, MC2R, MCM3, MCM4, MCM8, MCPH1, MDM4, MED10, MEF2C, MEIS1, MELK, MGAT3, MGAT4A, MIMS1, MKNK2, MLEC, MLF2, MLLT11, MMP13, MOCS1, MPI, MPL, MPP7, MRPL46, MRPS14, MSL2, MSX1, MT1A, MT1H, MT2A, MTUS1, MUC4, MXI1, MYCBP2, MYCL, MYCN, MYNN, MYO1D, MYT1, N4BP3, NACC2, NADSYN1, NAP1L1, NCAM1, NCF4, NCOR1, NDC1, NDN, NDUFA10, NDUFB4, NDUFV3, NEK2, NEK3, NEK7, NELFA, NEUROG2, NFE2, NFIX, NFYA, NISCH, NOC3L, NOMO1, NOP58, NPAS3, NPC2, NPY1R, NR5A2, NRDC, NRG1, NRP2, NRXN1, NTRK2, NUDT1, NUDT15, NUPR1, OGN, OLAH, OLIG2, OPA1, OR3A2, OR4K13, OR5AR1, OR7A17, ORC3, OTUD4, OTUD6B, OXCT1, P2RY2, PABPN1, PADI4, PAIP1, PALLD, PALM2AKAP2, PAMR1, PAPSS1, PAQR3, PARK7, PARP9, PARVA, PCK2, PCLAF, PDCD4, PDE2A, PDE4C, PDE4D, PDE6B, PDE8A, PDGFA, PDGFRA, PDGFRB, PDIA5, PDLIM1, PDLIM5, PDP1, PEG10, PELP1, PERP, PEX19, PFDN5, PFN2, PGAP6, PGF, PGK1, PGLS, PGM2L1, PHF20L1, PICK1, PIF1, PIGH, PIGU, PIK3C2A, PIK3R1, PIM2, PITX2, PJA2, PKMYT1, PLA2G10, PLAG1, PLAU, PLCB4, PLCG2, PLK2, PLP1, PLS3, PLXNA2, PMAIP1, PNN, PNP, POC1A, PODXL, POLA1, POLR2A, POLR2H, POLR2L, POLRMT, POR, POSTN, POU2AF1, PPFIBP1, PPIC, PPID, PPIF, PPP1CC, PPP1R26, PPP1R3D, PPP2R5E, PRCP, PRKAA2, PRKACB, PRKAR1A, PRKCB, PRKCH, PRMT5, PROS1, PRR5, PRSS23, PSMA2, PSMA4, PSMB8, PSMB9, PSMC2, PSMD11, PSMD2, PTGER2, PTGR1, PTGS2, PTK2, PTP4A3, PTPN3, PTPRE, PURB, PUS7L, R3HDM1, RAB13, RAB18, RAB33A, RAB3D, RABGEF1, RABGGTB, RAD54L, RAG1, RALA, RALGAPA2, RAN, RANGRF, RAPGEF3, RASA1, RASAL2, RASGRP1, RBBP8, RBM14, RBM17, RBM24, REC8, RENBP, REPIN1, RETREG2, RFC5, RGS16, RHEB, RICTOR, RIGI, RILPL1, RIPOR1, RLIG1, ROR1, RORA, RPA3, RPAIN, RPL21, RPL27, RPL29, RPL36A, RPL7, RPS16, RPS23, RPS27A, RPS27L, RPS3, RPS5, RPS6KA1, RPS6KA2, RPS6KA6, RPS6KB1, RPS6KB2, RPS7, RTCA, RUNDC1, S100A10, S1PR1, SACK1A, SALL2, SAT1, SAXO6, SCAMP4, SCGB1A1, SCNN1A, SCP2, SCYL2, SDHD, SDK1, SEC14L1, SEC14L5, SEC23A, SEC24D, SEC61B, SEL1L3, SELENOT, SENP1, SEPSECS, SERHL2, SERINC3, SERPINA1, SERPINB4, SET, SFPQ, SH2D1A, SH3GL3, SHMT1, SHOC2, SIRT2, SLAMF1, SLC11A2, SLC16A1, SLC16A5, SLC1A5, SLC20A1, SLC22A16, SLC22A2, SLC25A1, SLC25A17, SLC25A37, SLC25A44, SLC25A46, SLC2A10, SLC31A2, SLC35A3, SLC35B1, SLC38A1, SLC43A3, SLC44A3, SLC44A4, SLC6A2, SLC6A8, SLC7A11, SLTM, SMAD7, SMARCA1, SMIM14, SMOX, SMPD3, SMPDL3A, SMYD2, SNRNP25, SNRNP48, SOCS3, SOS1, SOX9, SP6, SPART, SPOCK1, SPON2, SPRED1, SPRY4, SPTLC1, SPTSSA, SPZ1, SRD5A1, SRGAP3, SRSF2, ST3GAL2, ST3GAL6, STAG2, STAMBPL1, STAT5A, STBD1, STC1, STK17B, STK4, STON2, SUCLG2, SUDS3, SWAP70, SYCP1, SYCP3, SYT5, SYTL2, TACSTD2, TAF1, TAF12, TAF13, TAF1A, TAF5, TASL, TASOR, TAT, TBC1D10A, TBC1D31, TBCB, TBL1XR1, TCAF1, TCEAL9, TCF21, TCF4, TCF7L2, TCOF1, TEC, TEX15, TEX30, TFAP2C, TFPI2, TFRC, TGFB3, THBS2, THBS3, TIAM1, TIMELESS, TIMM17A, TKFC, TKT, TLCD5, TLR1, TLR2, TMEFF1, TMEFF2, TMEM140, TMEM178A, TMEM38B, TMEM45B, TMEM53, TMSB4X, TNF, TNFAIP2, TNFAIP6, TNFSF13, TNMD, TOE1, TOM1L1, TOMM34, TPM1, TRAK2, TRAPPC1, TRAT1, TREM1, TRIB3, TRPC4, TSC22D1, TSC22D3, TTC39B, TTC39C, TTC9C, TTI2, TTLL4, TUBA3C, TUBB2B, TUT7, TXN, TXNIP, TYK2, TYMP, UBA52, UBAC2, UBE2D2, UBE2E1, UBE2K, UBE2O, UBE2Q2, UBE3A, UBR5, UFSP2, UGT1A1, UGT1A6, ULK2, UNC5A, UNG, UPF3A, USP1, USP15, USP2, USP30, UST, UTP4, VCAN, VCPIP1, VIM, VPS13B, VSIG4, WARS1, WDR75, WNK1, WNK4, WNT5A, WNT7B, WSB2, WWC1, WWTR1, XK, XRCC1, YME1L1, YPEL1, YTHDF2, YWHAQ, ZBED3, ZBTB17, ZBTB4, ZBTB40, ZCWPW1, ZFP62, ZFTRAF1, ZIC2, ZMAT3, ZMPSTE24, ZMYND8, ZNF138, ZNF146, ZNF160, ZNF263, ZNF292, ZNF367, ZNF385B, ZNF536, ZNF629, ZNF770, ZSCAN5B, ZW10, ZWINT

Column: ADVS-8-2101458-s013.xlsx-S_Table_8_3_GSE21032-Unnamed_91
Caption: Supporting Table 8.3  Click here for additional data file
Genes (997): ABCC3, ABHD2, ABLIM1, ABR, ACACB, ACAP1, ACER2, ACKR1, ACP2, ACP3, ACSL3, ACSL5, ACTR2, ADCY2, ADCY4, ADD3, ADGRE3, ADGRG2, ADORA3, AGAP4, AGER, AGGF1, AGR2, AGT, AGTR1, AK5, AKAP12, ALCAM, ALDH1B1, ALDH3B1, ALDH6A1, ALG11, ALG9, ALOX5AP, AMOTL2, AMPD3, ANK3, ANKRD12, ANKRD37, ANKRD40, ANO1, ANOS1, ANXA13, ANXA3, ANXA7, ANXA9, AOX1, AP5S1, APOA1, APOBEC3G, APOL3, APPBP2, AQP9, ARAP1, ARHGAP17, ARHGAP26, ARHGAP27, ARHGEF26, ARL13B, ARL4D, ARNT, ART5, ASL, ASXL2, ATAD2, ATAD3A, ATF3, ATF4, ATOSA, ATP11A, ATP1A1, ATP5F1A, ATP6V0A1, ATP6V0B, ATP6V0D1, ATP6V1C1, ATRX, AURKA, AVPI1, AZGP1, B2M, BAK1, BAX, BBS10, BBS7, BEX3, BHMT2, BLVRB, BNIP3, BNIP3L, BPGM, BRCA1, BRI3, BRI3BP, BRSK2, BST2, BTD, BTG4, BTN1A1, BTN3A2, BUB1B, BUB3, C1D, C1R, C1S, C7orf25, CA6, CA9, CACNG3, CACYBP, CALCB, CAMKV, CAMTA1, CAPG, CAPN2, CAPN7, CAPS, CAPS2, CARNS1, CASP1, CASP10, CASP9, CAST, CBLC, CBLN1, CCDC6, CCDC83, CCL19, CCL27, CCL3, CCN5, CCNB1, CCNB2, CCND2, CCNE2, CCR2, CCR7, CCT2, CD151, CD276, CD44, CD86, CD9, CDC14B, CDC42, CDC42SE1, CDCA8, CDH17, CDK1, CDK14, CDK5RAP3, CDKN1A, CDT1, CDV3, CEBPA, CEBPB, CENPA, CENPK, CENPQ, CEP55, CEP57L1, CFAP410, CFD, CH25H, CHAC1, CHCHD5, CHEK1, CHEK2, CHIT1, CHRNA5, CHST10, CHST5, CHUK, CILK1, CITED2, CKAP4, CKMT2, CKS1B, CKS2, CLDN1, CLDN15, CLDN8, CLEC4E, CLN5, CLPX, CMTM3, CNGA1, CNKSR3, CNNM4, CNOT3, COL1A2, COL4A5, COMMD2, COMMD5, COPRS, COQ8A, CORO1A, CORO2A, CORO6, COX6A1, COXFA4L2, CPNE2, CREBBP, CROT, CRTAC1, CRX, CRYBB2, CSF2, CSF2RB, CSNK1G2, CST3, CSTA, CSTF2T, CTHRC1, CTNNA2, CTNND2, CTPS1, CTSD, CTSF, CTSK, CTSS, CXCL1, CXCL12, CXCL6, CYB5A, CYCS, CYP1B1, CYP4F11, CYP4F12, CYTH1, DAPP1, DBN1, DCAF4, DCPH1, DCUN1D1, DDIT4, DDX10, DDX18, DENND1A, DENR, DEPDC1, DEXI, DGAT2, DHCR24, DLG5, DNAH2, DNAJA1, DNAJB9, DNAJC15, DNAJC6, DNAJC8, DNAJC9, DNASE1L1, DOCK10, DOCK3, DOK2, DRC9, DSG2, DSN1, DTD1, DTX2, DUSP6, DYNLL1, E2F2, E2F7, EAF1, ECH1, ECHDC2, ECHS1, ECI2, EDC4, EED, EFS, EIF1B, EIF2B5, EIF3J, EIF3L, EIF4A1, EIF5, ELAC1, ELK1, ELOVL6, EML2, EMP3, ENDOU, ENPP4, ENPP5, EP400, EPB41L5, ERBB3, ERGIC2, ESRRA, ESRRG, ETF1, ETFBKMT, EXOC6, F2, FABP7, FAM13A, FAM53C, FARSA, FASLG, FBN2, FCMR, FFAR2, FGD6, FGF13, FGF17, FGR, FKBP4, FKBP5, FLI1, FLNB, FLT3, FOS, FOXA1, FOXF1, FOXO1, FOXQ1, FPGS, FRAT2, FSCN1, FTH1, FUT4, FUZ, GAB1, GABPB2, GADD45A, GALK1, GAPDH, GART, GAS2, GAS2L1, GCAT, GCH1, GFOD1, GJC2, GMFB, GNAI1, GNAI3, GNAQ, GNB1, GNB3, GNG12, GNG7, GNL2, GORAB, GOT2, GPATCH11, GPATCH2, GPM6B, GPR18, GPR183, GRIA4, GRK4, GRM7, GRN, GRPR, GSK3B, GSTO1, GTF2B, GTF3C1, GTPBP3, GYS1, GYS2, GZMA, H2AC11, H2AC6, H2BC11, H2BC9, H3C7, H4C3, HACD2, HACL1, HAPLN1, HAS2, HBD, HBZ, HCN3, HDLBP, HERPUD2, HEXD, HEXIM1, HGS, HLA-DOB, HLA-DQB1, HMCES, HMG20B, HMGB1, HMGB2, HMGB3, HNRNPA1, HNRNPDL, HNRNPM, HOXA3, HOXA9, HOXB2, HOXB4, HOXB7, HPD, HPS3, HPX, HRAS, HSBP1, HSD17B7, HSDL2, HSPA1A, HSPA5, HTR2C, ICAM3, ID1, IER3, IFIH1, IFNA7, IFT25, IGF1, IGF2R, IGFBP2, IL12RB2, IL13RA2, IL17RE, IL18, IL1B, IL1R2, IL1RAPL1, IL1RN, IL33R, IL36RN, IL4R, IL6ST, INAFM1, INHBE, INPP5F, INSIG1, INSIG2, INSL3, IRAK1, IRX3, IRX6, ISG20, ISY1, ITGA2, ITGA4, ITGA6, ITM2B, ITPKB, JMJD1C, JOSD1, JUND, JUP, KANK1, KCNJ2, KCNK1, KCNMB4, KCTD15, KHDRBS3, KIF17, KIF2C, KLC3, KLF12, KLF4, KLF9, KLHL2, KLHL22, KLHL24, KLK2, KPNA3, KRT14, KRT17, KRTAP3-1, KRTAP3-3, KRTDAP, LAMA2, LAMA3, LANCL1, LDHA, LDLR, LDLRAD4, LEF1, LEFTY1, LEPR, LGALS4, LGMN, LHX6, LIFR, LIG1, LITAF, LNPEP, LRCH4, LRRC2, LSP1, LSS, LUC7L3, LUM, LURAP1L, MAD2L1, MAFB, MAFF, MAG, MAGEA6, MAGEA9, MAGEF1, MALL, MAN1A1, MAOA, MAP2, MAP3K20, MAP3K3, MAPK13, MAPK3, MAPK6, MAPK9, MATN2, MBP, MC3R, MCF2L, MCHR1, MCM10, MCM5, MDM2, MECOM, MED13L, MEI1, METTL3, MGAT1, MGLL, MGP, MICALL2, MIF4GD, MIMS2, MKI67, MKNK2, MLPH, MLYCD, MMP1, MMP12, MMP16, MMP7, MMUT, MND1, MPC2, MPHOSPH8, MPV17, MRPL42, MRPS18B, MSMO1, MT1G, MT2A, MTCH2, MTHFD2L, MTM1, MTRR, MYBBP1A, MYCBP, MYCN, MYCT1, MYO7B, MYOG, MZT1, NABP1, NAGPA, NAV3, NBL1, NCAPH, NCF2, NCK1, NCOA1, NCSTN, NDC80, NDRG1, NDUFA11, NDUFS6, NECTIN2, NEDD4, NEFL, NEFM, NEMF, NFATC3, NFIC, NFYB, NHP2, NID2, NINJ2, NIT1, NLRP12, NMU, NNMT, NNT, NOG, NOXO1, NQO1, NR0B2, NR1D1, NR4A3, NRN1, NRP1, NRXN3, NSF, NTNG1, NUP133, NUP210, NUP54, OGDH, OGT, OLFM1, OLIG1, OLR1, OPRL1, OR4D9, OR4F15, OR8B12, ORC4, ORC6, OVOL2, P2RY2, PADI4, PAK1, PALM2AKAP2, PALS1, PAPOLB, PARP12, PARP4, PARP8, PAX1, PBK, PCBD1, PCDHB14, PCDHGB7, PCNA, PDCD10, PDCD4, PDE2A, PDE4D, PDE7A, PDGFRA, PDK3, PDLIM1, PDS5B, PEA15, PECAM1, PEX13, PEX3, PFKL, PFKP, PGK1, PGM2L1, PGM3, PHB1, PHLDB1, PHTF2, PIAS3, PIF1, PIK3CD, PIK3CG, PIMREG, PITX2, PKMYT1, PKN2, PLA1A, PLA2G4B, PLA2G4D, PLCB3, PLD1, PLOD1, PLPBP, PLPPR1, PLTP, PLXDC1, PNCK, PNN, PNP, PNPT1, POLD1, POLR2A, POLR2G, POLR2I, POLRMT, PPA1, PPBP, PPFIA1, PPP1R3C, PPP3CC, PPP4R3B, PRDX3, PRDX6, PRF1, PRKAB2, PRKAR1B, PRKCA, PRKCG, PRKD1, PROC, PROM2, PROX1, PRR15L, PRRC1, PSAT1, PSIP1, PSMA3, PSMA5, PSMB3, PSMB7, PSMC3, PSMD12, PSMD3, PSMD6, PSME1, PSMF1, PTGDS, PTPN14, PTPN6, PTPRM, PTPRN, PTTG1, PTX3, RAB11FIP1, RAB13, RAB18, RAC2, RAD17, RAD51AP1, RAD51C, RAF1, RAI14, RALB, RAMP3, RAN, RAP2B, RAPGEF1, RAPGEF6, RARA, RARB, RASA3, RASSF2, RB1, RBBP6, RBM41, RBM47, RCC1, RCN1, RDX, RFC5, RFLNB, RGS18, RIC8B, RINT1, RIPOR2, RMDN3, RNASE2, RNASEH2B, RNF13, RNF2, RNMT, ROMO1, RORA, RPA1, RPA4, RPL10, RPL18, RPL18A, RPL27A, RPL30, RPL31, RPL37A, RPL7A, RPN1, RPRD2, RPS11, RPS17, RPS27A, RPS3A, RPS6, RPS6KA2, RPS6KL1, RPS8, RRM1, RRM2, RRP12, RSKR, RSPO2, RTN1, RUBCNL, RUSC1, S100A8, S100A9, SACK1C, SAMHD1, SAT1, SDC1, SDCBP, SDF2, SEC61A2, SEC61B, SEMA3A, SEMA4C, SEMA4G, SERBP1, SERF1A, SERINC3, SERPINB1, SERPINB2, SERPINH1, SERTAD4, SEZ6, SF3B1, SFR1, SGK1, SGMS2, SHANK2, SHC2, SHISAL2B, SIPA1L2, SIRPA, SKA1, SLAMF1, SLC12A1, SLC13A2, SLC19A2, SLC25A5, SLC27A3, SLC29A2, SLC35B1, SLC38A4, SLC39A8, SLC3A2, SLC44A1, SLC46A1, SLC49A3, SLC4A4, SLC4A5, SLC4A9, SLC51B, SLC5A9, SLC6A2, SLFN11, SMARCA2, SMDT1, SMPD4, SMYD2, SORL1, SOX9, SPAG5, SPHK1, SPOCK2, SPRY2, SPTSSA, SRM, SRRT, SRSF3, SSX1, ST3GAL3, ST6GALNAC4, ST7, ST8SIA3, STARD5, STAT3, STAT5B, STEAP2, STMN1, STMN2, STOML2, STON2, STOX2, SUCO, SULT1C2, SUMO1, SUPT6H, SYNGR2, SYNPO, TAF15, TAF4, TAF6, TANC2, TBC1D17, TBC1D31, TBP, TCF7L2, TEAD2, TENT5C, TERF1, TESC, TFCP2L1, TFDP2, TFRC, TGFB2, TGIF1, THEM5, THNSL1, THOP1, TIMP2, TINAGL1, TIPIN, TK1, TLE6, TLR4, TLR6, TM2D3, TMC5, TMCC1, TMEFF2, TMEM117, TMEM147, TMEM248, TMEM263, TMEM72, TMEM97, TNF, TNFAIP6, TNFRSF10A, TNFRSF12A, TNFRSF4, TNFSF10, TNFSF4, TNMD, TNNC2, TOB1, TOP1, TOP2A, TP53INP2, TRA2B, TREX1, TRIM21, TRIM58, TRIO, TRMT2A, TRPV1, TSC2, TSC22D2, TSFM, TSLIG3B, TSPAN11, TSPAN2, TSPAN3, TTK, TTL, TTPA, TUBA1A, TUBB2A, TUBB4A, TUSC2, TXN2, TYROBP, UBA5, UBA52, UBA7, UBC, UBE2D2, UBE2E2, UBE2I, UBE2L3, UBL3, UBTD1, UBXN1, UCK2, UGCG, UMPS, UNC13D, UNC5B, UPF3B, UPK1B, UQCRB, USP16, UTP20, VAPB, VCX, VDR, VGLL4, VPS28, VPS50, WARS1, WASF1, WDR54, WLS, WNT6, WNT8A, XPA, XPNPEP1, XPO1, XPOT, YTHDF2, ZAP70, ZBTB39, ZDHHC13, ZEB2, ZER1, ZFYVE16, ZKSCAN1, ZNF217, ZNF23, ZNF230, ZNF281, ZNF43, ZNF45, ZNF516, ZNF668, ZNF844, ZWINT

Column: ADVS-8-2101458-s013.xlsx-S_Table_8_3_GSE21032-Unnamed_92
Caption: Supporting Table 8.3  Click here for additional data file
Genes (981): ABCA1, ABCB1, ABCB9, ABHD11, ABI2, ACAA1, ACSL3, ACTN1, ACTR1A, ACVR1C, ADAM23, ADAM28, ADAMTS3, ADAP2, ADCY9, ADGRE1, ADM, AIFM1, AIM2, AK2, AK4, AKAP1, AKAP12, AKAP9, AKIRIN2, AKR1B1, AKR1C1, AKT1S1, ALDH1A3, ALDH4A1, ALDOC, ALG13, ALPL, ALX4, AMY1A, ANAPC4, ANAPC5, ANKRD1, ANKRD36, ANKRD55, ANKS1B, ANP32A, ANP32E, AP1S2, AP1S3, AP2A1, AP3S1, APLF, APLN, APLP1, APOA2, APOBEC3G, APOE, ARF4, ARHGAP15, ARHGDIB, ARHGEF26, ARHGEF9, ARL2, ARL4A, ARPC5, ASB1, ASL, ATF5, ATG5, ATP11B, ATP1B1, ATP1B2, ATP5F1A, ATP5F1C, ATP6V0C, ATP6V1D, ATP8B4, AURKA, AURKB, B3GNT5, BAG1, BBC3, BBS2, BCL11A, BCL2A1, BCL7A, BCR, BEX4, BIK, BIRC2, BMI1, BMP1, BRCA1, BRD3, BTG3, C11orf52, C11orf96, C1QB, C1QTNF12, CACNA1A, CACNA1E, CACNB4, CACYBP, CADPS, CALCRL, CALU, CAMSAP1, CAP1, CAPG, CAPN6, CAPZA1, CASP4, CATSPER2, CBLB, CCAR1, CCDC14, CCDC85A, CCL24, CCL25, CCNA2, CCNB1, CCNB2, CCND1, CCNE2, CCNYL1, CCT5, CD207, CD24, CD2BP2, CD34, CD36, CD4, CD40, CD44, CD48, CD70, CD72, CD99, CDC20, CDC42, CDC42EP2, CDC45, CDCA7, CDH13, CDH24, CDH6, CDHR2, CDK8, CDKL3, CDKN1A, CDKN1B, CDKN1C, CDKN3, CDO1, CDX4, CDYL2, CEBPD, CELF2, CENPN, CENPO, CEP135, CERS1, CETN2, CFL2, CHCHD3, CHCHD4, CHD9, CHGB, CHMP4C, CHMP5, CHORDC1, CHRNB1, CITED2, CKM, CLDN10, CLPX, CMTM3, CNGB1, CNNM4, CNOT12, CNOT4, COL15A1, COP1, COPS5, CORO1C, COTL1, COX8A, COXFA4, COXFA4L3, CPNE3, CPSF2, CPXM1, CRABP2, CREB3L2, CRIM1, CRYZ, CSTF1, CTNS, CTPS2, CTSL, CUL2, CUL9, CXCL1, CXCL13, CXCL14, CXCL3, CXCR3, CXCR4, CYP27A1, CYSTM1, DAP3, DBI, DBP, DCAKD, DDAH1, DDIT3, DDR1, DDX17, DEPDC1, DES, DHFR, DHODH, DKC1, DKK1, DLG3, DNAJA4, DNAJB1, DNAJC22, DNM3, DNTTIP1, DPEP2, DPY19L1, DPYSL2, DRC8, DRC9, DSCC1, DST, DUSP4, DUSP9, DUT, DYRK4, E2F8, ECHS1, ECT2, EFNB1, EFTUD2, EGFR, EGR1, EIF2AK1, EIF2S2, EIF3A, EIF4B, EIF4G2, ELF2, ELK3, ELP3, EMP3, EMX1, ENC1, ENDOD1, ENO2, ENPP1, ENPP5, ENTPD4, EPB41L4A, EPHA3, ERBIN, ESD, ETFB, ETHE1, EWSR1, EXOSC4, EYA3, F10, F11R, F12, F2, F2R, FABP4, FAM107B, FAM110B, FAM131A, FAM174B, FAM199X, FAM234A, FAM241A, FAM53B, FANCA, FARSA, FBN1, FBP1, FBXO36, FBXW2, FCER1G, FEM1B, FEV, FGF2, FGFR3, FKBP11, FKBP14, FLNB, FLOT1, FLRT3, FLT3, FMO1, FNDC3A, FOS, FOSL2, FOXK2, FOXM1, FOXP3, FRA10AC1, FXR1, FXYD4, FZD5, GABBR1, GABRP, GADD45B, GALC, GALNT10, GALNT7, GALNTL6, GBE1, GBP1, GCAT, GCLM, GCNT2, GDF10, GET1, GID4, GIPC2, GJB2, GJB6, GJD2, GLRB, GLRX3, GLS, GLT8D1, GLYATL1, GMPR, GPD1, GPER1, GPR132, GPRC5B, GPX2, GPX4, GRAMD4, GRB2, GRB7, GRHL1, GRIA2, GRIK1, GRIK3, GRK5, GSK3A, GSN, GSR, GSTM2, GSTP1, GSTT1, GUCD1, GUCY2C, GYS1, GYS2, H2AC18, H2BC11, H2BC12, H2BC15, H4C14, H4C3, HABP4, HAPLN1, HAS2, HAS3, HBA1, HBEGF, HCFC1R1, HCN2, HDAC6, HDDC2, HELZ2, HERC4, HGFAC, HHAT, HILPDA, HIP1R, HK1, HK3, HLA-E, HM13, HMGA2, HMGCR, HMGXB4, HMOX1, HOXC6, HOXD4, HPS3, HSPA4L, HTR2B, HTR3B, ID1, ID2, IDH2, IDH3A, IFI16, IFI44, IFIH1, IFIT1, IFITM1, IFNA10, IFNA7, IFNA8, IFNB1, IFRD1, IGBP1, IGF1R, IGFBP6, IGSF1, IL17C, IL17RA, IL17RB, IL5, ING2, INHBB, INPP5B, INPP5K, INSIG2, IQGAP2, IRAG2, IRF1, IRS1, ITCH, JPT1, JUNB, JUND, KATNBL1, KCNE3, KCNJ3, KCNK1, KCNN4, KCTD11, KCTD3, KDELR2, KDELR3, KDM8, KHSRP, KIAA0040, KIF14, KLC4, KLF4, KLK3, KPNA4, KPNA5, KRT16, KRT75, KRTAP4-3, KTN1, KYAT3, L1TD1, LAMP1, LAMP5, LAPTM4B, LAPTM5, LARP1, LATS2, LCOR, LDB3, LDHA, LDLRAD4, LEPROT, LGALS1, LGALS4, LGALS9, LGALSL, LIAT1, LIMK1, LIN7A, LIPA, LMNB2, LOXL2, LRP10, LRP3, LRRC31, LRRTM3, LSM14B, LTF, LUC7L3, LUM, LXN, LYSET, MACF1, MAD1L1, MAF1, MAGED2, MAOB, MAP1B, MAP2K1, MAP2K5, MAP4K4, MAPKAPK2, MAPT, MATN2, MBNL3, MC4R, MCF2, MCM4, MCM5, MCM6, MCM7, MCM8, MCRIP2, MDP1, ME3, MED20, MELK, METAP1, MFSD11, MICAL2, MKI67, MLLT3, MLST8, MMD, MMP11, MMS22L, MOV10, MOXD1, MPZL2, MRPS15, MRPS28, MSH6, MT1A, MTERF1, MTHFD2, MTRES1, MUC1, MUTYH, MXRA7, MYBL1, MYC, MYH9, MYO10, MYO5A, MZT2B, NAA10, NAA35, NAA38, NACC2, NADK, NAP1L2, NASP, NAT9, NBL1, NCAPG, NCK1, NCKAP1, NCOR2, NDEL1, NDRG1, NECAP1, NECTIN2, NECTIN3, NEK7, NEU1, NEUROG1, NFIL3, NFKBIA, NFKBIL1, NFS1, NFYC, NHERF1, NID2, NLRP7, NME1, NME6, NME7, NMNAT1, NMNAT2, NMU, NNAT, NOL3, NOP58, NOS2, NPAS2, NPB, NQO1, NR4A1, NRIP1, NRIP3, NRP2, NRSN1, NSG1, NTN1, NUAK1, NUCB2, NUCKS1, NUFIP1, NUP35, NUP37, OAS1, ODC1, ODF2, OR10G8, OR4F6, OR4K2, OR51B2, ORC3, OVOL1, P2RY1, PABIR1, PABPN1, PAK3, PAM, PANX1, PAQR4, PARP12, PAX3, PBXIP1, PCCB, PCK1, PCNA, PCP4, PCYT1A, PDCD4, PDE7A, PDGFC, PDGFRA, PDIA5, PDK1, PDK2, PDK4, PDRG1, PERP, PFKFB2, PFN2, PGGHG, PGLYRP1, PHTF1, PI4KB, PIAS3, PIGN, PIK3R1, PIK3R2, PIK3R3, PIM2, PINK1, PIP5K1A, PITPNB, PITX3, PKHD1L1, PLA2G5, PLD2, PLEC, PLEKHH2, PLEKHM3, PLIN5, PLK4, PLOD3, PLPP3, PLXNB1, PLXND1, PMAIP1, PODXL, POGLUT2, POLA2, POLE2, POLG, POLR2A, POLR2D, POLR2E, POLR2J, POLR3B, POLR3E, POSTN, POU2F1, POU2F2, PPFIA4, PPIC, PPME1, PPP1R16B, PPP1R9A, PPP2R5B, PPP2R5C, PREB, PRIM1, PRKAB1, PRKACA, PRKACG, PRKAR1A, PRKAR1B, PRKAR2A, PRKCA, PRKCD, PRKDC, PRPS1, PSEN1, PSMA4, PSMA6, PSMB4, PSMC4, PSMD13, PSMD4, PSMD6, PSME1, PSME2, PSMG4, PSRC1, PTAR1, PTCH2, PTDSS1, PTGS1, PTOV1, PTPN1, PTPN5, PTPRC, PTPRE, PTPRJ, PTX3, PUS1, PXMP4, RAB17, RAB5A, RAD51D, RALA, RALGAPA1, RAPGEF3, RARB, RARRES1, RASGRF1, RASL12, RBM45, RBM5, RCN1, RECQL5, REEP4, REEP6, REN, RERE, RETREG1, RFC4, RGCC, RHBDD3, RIF1, RIGI, RNASE1, RNF141, RNF144B, RNF150, RNF166, ROPN1L, RORA, RPA2, RPA4, RPL10A, RPL12, RPL13, RPL27A, RPL32, RPL34, RPL36AL, RPP14, RPS15, RPS18, RPS21, RPS24, RPS28, RPS4X, RPS6KA3, RPS6KA4, RPS6KB1, RPS6KB2, RPS9, RRAS, RRAS2, RRM2B, RRP1, RUFY1, RUNX2, S100A10, S100A4, S100A7A, S100B, SAC3D1, SACM1L, SAMD4A, SCD, SDC1, SEC14L5, SEC24D, SEL1L3, SELL, SEMA3B, SEMA3C, SEMA6D, SEMA7A, SERP1, SERPINA1, SERPINE1, SERPINH1, SFTPB, SGMS1, SH2B3, SH2D1A, SKP2, SLA, SLAMF1, SLBP, SLC16A3, SLC16A5, SLC16A6, SLC1A5, SLC20A1, SLC24A3, SLC25A10, SLC27A2, SLC35B2, SLC35H1, SLC37A4, SLC39A10, SLC39A6, SLC43A3, SLC49A4, SLC6A15, SLC6A19, SLC6A8, SLC7A1, SLC7A7, SLC9A1, SLC9A7, SMIM13, SMIM20, SMOX, SMPDL3A, SNRPD1, SNX10, SOCS4, SOD3, SOWAHA, SOX4, SOX9, SP1, SPAG5, SPATA2L, SPDEF, SPDL1, SPHK2, SPIN1, SPMIP6, SPOP, SPP1, SPPL2B, SPTLC2, SQLE, SRPX, SRSF10, SSX3, STAT3, STAT4, STAT5A, STAT6, STIP1, STK24, STRADA, STX12, STXBP1, SWAP70, SYK, SYNPO, SYT1, SYT11, TACSTD2, TAF9, TAFA5, TALDO1, TANK, TAP1, TAPBP, TBC1D14, TBC1D3F, TCEA1, TCF4, TCF7L2, TCL1A, TESK1, TESMIN, TFDP1, TFDP2, TFRC, TGFA, TGFBR2, TGFBR3, THBS1, THBS2, THY1, TIPIN, TK1, TLCD4, TLR5, TMCO6, TMED1, TMEM131, TMEM191B, TMEM218, TMPRSS4, TNFAIP8, TNFRSF10C, TNFRSF12A, TNFRSF14, TNFRSF25, TNFSF10, TNS3, TNS4, TOM1L1, TP53I11, TPD52L2, TPSB2, TPX2, TRA2A, TRABD2A, TRAF1, TRAM2, TRIM14, TRIM2, TRIM6, TRPV4, TRRAP, TSC1, TSHB, TUBA4A, TUBA8, TUBB6, TUBG1, TUG1, TYROBP, UBA52, UBC, UBD, UBE2C, UBE2D1, UBE2D2, UBE2E2, UBE2K, UBE2N, UBE2Q2, UBE4B, UBIAD1, UBL4A, UCK2, UQCR11, UQCRC2, UQCRH, UQCRQ, UROD, USP32, VAMP2, VAMP3, VAMP5, VAMP7, VAMP8, VBP1, VEGFA, VEGFD, VIPR1, VIPR2, VNN1, VOPP1, VTN, WDR76, WEE1, WNT1, WNT4, WNT5A, WNT9A, XAB2, YPEL5, YWHAB, ZDHHC21, ZFP36L2, ZNF230, ZNF25, ZNF354B, ZNF544, ZNF593, ZNG1A, ZSWIM7, ZWINT

Column: ADVS-8-2101458-s013.xlsx-S_Table_8_3_GSE21032-Unnamed_93
Caption: Supporting Table 8.3  Click here for additional data file
Genes (963): A2M, AADAC, AARD, ABCA7, ABCC8, ABCD2, ABCG1, ABCG5, ABHD17A, ACADS, ACE, ACKR3, ACO2, ACTN4, ACVR1, ADA, ADAM10, ADAMTS1, ADCY7, ADD1, ADH4, ADIPOQ, ADIPOR2, ADIRF, ADK, ADORA2B, AGFG1, AGRN, AHCYL2, AHR, AIFM1, AKR1B1, ALAS2, ALDH1A3, ALG3, ALOX5, ALOXE3, ALX1, AMOT, AMPD3, ANAPC11, ANAPC15, ANGPTL4, ANKRD29, ANKRD33B, ANLN, ANP32A, ANP32E, ANXA1, ANXA5, AOC2, AP1M1, AP3M1, APEX1, APLN, APOBEC3B, APOE, APOL6, APP, APRT, ARFGEF2, ARHGAP35, ARHGDIA, ARHGEF2, ARHGEF40, ARHGEF5, ARLN, ARMC7, ARMCX3, ARPC5L, ASNS, ASS1, ATF4, ATF5, ATG14, ATOX1, ATP11A, ATP1B3, ATP2C2, ATP5MF, ATP6V0D1, ATRX, ATXN1, AURKA, B2M, BACE2, BARD1, BCAR3, BCCIP, BCL2L15, BCL3, BCL6, BCL6B, BEX3, BEX4, BHLHE40, BID, BIK, BIRC3, BIRC6, BLCAP, BLNK, BMP5, BMS1, BMX, BRCA2, BRK1, BTG1, BUB1, C10orf120, C1QA, C1QTNF7, C4BPB, C5, CA2, CACNA1A, CACNG4, CALM1, CAPN2, CARD10, CASC3, CASP3, CASP4, CAT, CAVIN1, CBARP, CBL, CBLB, CCL20, CCN2, CCNB3, CCNC, CCNE1, CCNG2, CCNH, CCNL1, CCPG1, CCR1, CCS, CD14, CD1D, CD38, CD3D, CD63, CD68, CDC20, CDC25A, CDC25C, CDC27, CDCA8, CDH13, CDH5, CDKN1B, CDKN3, CEACAM19, CEBPA, CENPF, CENPM, CENPU, CFAP126, CFHR1, CGNL1, CGREF1, CH25H, CHAF1B, CHD4, CHRNB2, CHST2, CINP, CKB, CKS1B, CLDN1, CLDN11, CLDN22, CLGN, CLK1, CLTA, CLU, CMPK2, CNGA1, CNIH4, CNOT2, COL23A1, COL5A3, COL7A1, COPZ2, CORO1C, COTL1, COX6C, COXFA4, CPPED1, CR2, CRABP1, CRIP2, CRISPLD1, CRYBB2, CSF3, CSRNP1, CST3, CTNNB1, CTR9, CTSO, CTSV, CUL1, CUL4A, CX3CL1, CXCL1, CXCL14, CYB5B, CYBRD1, CYC1, CYCS, CYP1A1, CYP1B1, CYP2A6, CYP2J2, CYRIB, CYSLTR1, DACT1, DAP, DBF4, DBNDD2, DBX1, DCLK1, DCN, DCP1A, DDC, DDIT3, DDX3Y, DEFB129, DEPDC1, DGAT1, DHODH, DHRS1, DHRS12, DHX57, DIAPH3, DIP2A, DLAT, DLC1, DLK1, DMC1, DNAAF10, DNAI2, DNAJC2, DNAJC6, DNM2, DPEP3, DPH6, DPP3, DPYSL4, DTX2, DUSP16, DUSP5, DUSP7, DYRK2, DYSF, E2F3, E2F8, EBF1, EBP, ECHDC3, ECM1, EEF1A2, EFHD2, EFNA5, EGR1, EGR2, EIF2S1, EIF3E, EIF4A2, EIF4H, ELAVL4, ELOC, ELOVL1, EMP1, ENO1, ENPP2, ENPP3, ENPP5, EP300, EPB41L3, EPHA1, EPHX1, ERBB3, ERCC1, ERF, ESRRG, EVC, EXOC4, EXTL2, EZH2, F2RL1, F7, FADS1, FAIM2, FAM167B, FAM229B, FAM43A, FANCA, FAT1, FBXO24, FBXO3, FCN1, FDFT1, FDPS, FERMT1, FERRY3, FGGY, FGL2, FGR, FHL1, FHOD1, FKBP1A, FOXA1, FOXO1, FTL, FZD3, FZD7, G3BP2, G6PC2, GABRD, GADD45A, GALNT12, GAMT, GAR1, GART, GATA2, GATA6, GBP1, GCFC2, GCLM, GEMIN6, GINS2, GINS4, GJA3, GLIPR1, GLRA2, GLRX, GLUD2, GLUL, GMFB, GMFG, GNA11, GNAS, GNB1, GNE, GPLD1, GPR17, GPRASP1, GPX3, GRB2, GRIA1, GRIK2, GRK2, GSE1, GSK3B, GSTA4, GTF2A2, GUF1, GXYLT2, GYG1, GZMA, H2AC21, H2BC5, H2BC9, H3-3B, H3C7, H4C5, HAS1, HBA2, HBD, HBP1, HCK, HDAC1, HDAC9, HHAT, HIP1R, HIPK2, HIVEP3, HJURP, HLA-DMB, HLA-DQA1, HLA-G, HMGA1, HMGA2, HNF4A, HNRNPA1, HNRNPD, HNRNPDL, HNRNPL, HOMER2, HORMAD1, HOXC6, HOXD11, HOXD8, HPCAL1, HPGD, HRH2, HS3ST3B1, HTR4, HTT, IARS2, ICA1, ICAM2, ID4, IFI6, IFIT1, IFNA10, IFNA13, IFNA8, IGFBP5, IGFBP7, IKBIP, IL17A, IL1R2, IL5, IL5RA, ILRUN, IMPDH2, INHBC, IRF2BPL, IRF3, IRF6, IRS1, IRS2, ITCH, ITGA6, ITGB5, ITGB8, ITLN1, ITPR2, ITSN1, JAG1, JTB, JUN, JUNB, KATNIP, KCNB1, KCNJ3, KCNJ4, KCNK1, KDELR2, KDM3A, KDM6B, KIF18B, KL, KLF13, KLF4, KLF5, KLHL7, KNSTRN, KNTC1, KPNA5, KRT4, KRTAP4-8, LAMA5, LAMB1, LARS2, LCN2, LDHAL6B, LDLR, LEPROT, LIN9, LMNA, LOXL1, LPAR3, LRCH4, LRRC4, LRRC49, LTBP2, LYN, LYPLA1, LYZ, M6PR, MAD2L1, MAN2A1, MAP2K1, MAP2K2, MAP3K1, MAP3K13, MAP3K7, MAPK1, MAPK10, MAPK13, MAPK3, MAPKAPK3, MARCKSL1, MAT1A, MBD1, MBD4, MBNL1, MBTPS1, MC1R, MC5R, MCF2L, MDC1, MDM2, ME1, MED19, MELK, METTL3, MFN1, MFSD1, MIDN, MIPEP, MLH1, MLST8, MLXIPL, MMRN1, MNS1, MNX1, MORC3, MOXD1, MPEG1, MPHOSPH9, MPL, MRC1, MRPL15, MRPL50, MRPS23, MRPS33, MSMO1, MSRA, MSX2, MT1X, MTIF2, MTSS1, MTUS1, MUC1, MUC2, MUC4, MXI1, MYC, MYO10, MYO1G, MYO5C, NAA15, NAA50, NAMPT, NBN, NCAN, NCAPG, NCKAP1, NCOA1, NDC80, NDFIP1, NDRG1, NDUFA6, NDUFAF6, NDUFS1, NECTIN2, NELFE, NES, NEU2, NHSL2, NIPBL, NKG7, NKTR, NLGN4X, NMI, NMRK1, NNAT, NOLC1, NOP2, NOS2, NOTCH4, NOX1, NPPB, NPTN, NPTX1, NR2C2, NR2F1, NR3C2, NRF1, NRP2, NTAN1, NTRK1, NUF2, NUP50, NUP58, NUP88, NUPR1, OAS1, OGDH, OGN, OPTN, OR10G9, OR1C1, OSBPL3, OSMR, OXA1L, PAF1, PAFAH1B1, PAICS, PALLD, PALM2AKAP2, PATJ, PATZ1, PAX5, PCDHA10, PCNX1, PDE2A, PDE8A, PDP1, PDSS1, PECR, PGF, PGM2, PGPEP1, PHF19, PHLDA1, PHYH, PIK3CA, PIK3CG, PIK3R3, PIM2, PKP1, PLAAT1, PLAAT3, PLAUR, PLCB4, PLCXD1, PLK4, PLPPR3, PLSCR1, PMAIP1, POLA2, POLD3, POLR1E, POLR2A, POLR2C, POLR2K, POLR3E, POLR3G, POLR3GL, PPAT, PPIF, PPM1D, PPM1F, PPM1K, PPP1R15A, PPP1R2, PPP2R1B, PPP5C, PRC1, PRDX2, PRDX3, PREP, PRICKLE1, PRIM2, PRKACB, PRKAR1A, PRKAR2B, PRKCH, PRKN, PRR15, PRR15L, PRR4, PRR5, PRRC2B, PRSS53, PRTN3, PRUNE1, PRXL2A, PSIP1, PSMA2, PSMA4, PSMA5, PSMA7, PSMB8, PSMC5, PSMD5, PSME1, PSME2, PTEN, PTGER4, PTMA, PTPRO, PURA, PUS10, PXDN, PXN, QNG1, RAB14, RAB40B, RAB5C, RAD21, RAI14, RALGPS1, RAN, RASA1, RASD1, RASGEF1A, RASGRP2, RBBP4, RBM14, RBM19, RBM3, RBM34, RC3H2, RCAN1, RCC2, RDH16, RDM1, REG1A, RERG, RESF1, RET, RFC4, RFTN1, RGR, RHOB, RIDA, RIMS2, RMI2, RMND5A, RNASEH2A, RNF149, RNF183, RNF185, RO60, RORA, RPA3, RPL22, RPL28, RPL34, RPL38, RPL5, RPN2, RPS10, RPS19, RPS27, RPS27A, RPS4Y1, RPS6KA4, RPS6KA5, RPS6KC1, RPS7, RPS9, RRAS, RRN3, RRP1B, RSPH14, RSRP1, RUBCNL, RUNX1, RUVBL2, RYR3, S100A10, S100A14, S100A9, SACM1L, SAP30, SAP30BP, SDAD1, SDC2, SDHD, SEC23IP, SELENOK, SEMA6A, SERINC3, SERPINE1, SET, SFPQ, SGK1, SGMS2, SGSH, SH2D1B, SH3BP4, SH3GL2, SHH, SIN3B, SINHCAF, SIRT3, SKIL, SKP1, SLAIN1, SLAMF6, SLC10A6, SLC12A4, SLC22A14, SLC22A5, SLC25A5, SLC29A1, SLC35E2B, SLC35E3, SLC36A1, SLC38A6, SLC40A1, SLC44A2, SLC4A4, SLC5A4, SLC67A1, SLC6A4, SLC6A5, SLC7A3, SLC7A5, SLC7A6, SLC7A6OS, SLC9A1, SLFN12, SLPI, SMAP1, SMARCAD1, SMC2, SMNDC1, SMPD1, SND1, SNRPA1, SNRPB2, SNRPD1, SNRPF, SNRPG, SNX30, SOCS1, SOD3, SOX4, SPAG6, SPANXA2, SPART, SPC25, SPDYE1, SPHK1, SPINK1, SPP1, SPTY2D1, SRGAP2, SRGN, SRP14, SRPK3, SRR, SRRM2, SSB, SSBP1, ST14, ST6GAL1, ST6GALNAC1, ST6GALNAC4, ST7, STK17A, STMN4, STXBP3, SUCLG2, SULT1A1, SULT1C2, SUPV3L1, SURF2, SYBU, SYNM, TACSTD2, TAF10, TAF11, TAF1A, TAF1C, TANGO2, TANK, TAP2, TBL1XR1, TCHH, TCN1, TCN2, TDG, TF, TFCP2L1, TFPI, THBD, TK1, TLK2, TMEM109, TMEM132A, TMEM144, TMEM151B, TMEM176A, TMEM182, TMEM229B, TMEM47, TMPRSS13, TMPRSS3, TMSB10, TMT1A, TNC, TNFSF10, TNPO3, TOB1, TOB2, TOMM34, TOP6BL, TOPBP1, TOR1A, TP53INP2, TPSAB1, TPSD1, TRAF1, TRAF3IP3, TRAM1, TRIAP1, TRIM7, TRMT61A, TROAP, TRPC6, TSC22D3, TSFM, TSKU, TSPAN2, TSPYL4, TTC3, TTC39B, TUBA4A, TUBB3, TXNRD1, TXNRD3, U2AF2, UAP1, UBA7, UBB, UBQLN1, UCP2, UNC119, UNC5A, UQCRFS1, USP25, USP29, USP46, UTS2B, VAMP7, VAV1, VAV2, VDAC1, VIM, VNN1, VPS37A, WDR37, WDR46, WEE1, WIPI1, WLS, WNK1, WNT3A, WSCD1, XRCC5, YIF1B, YTHDF1, YWHAB, YWHAH, ZBED4, ZBTB33, ZBTB47, ZBTB5, ZC3HAV1L, ZFAND1, ZFAND5, ZIC3, ZKSCAN3, ZMAT3, ZNF185, ZNF395, ZNF485, ZNF560, ZNF564, ZNF766, ZNRD2, ZWILCH
